Paper: PMC8638186
Source: Rummagene, which extracts columns of genes from supplementary tables. Genes are given as human symbols even where the study used another organism, and not in the table's order.

Column: 12903_2021_Article_1964.nxml--Position
Genes (13): ADAMTS14 TENM3 KDM4C RHBDD2 TEX29 COL22A1 ELMO1 CIMAP1C DGLUCY XKR6 BANF2 ORC2 FAM81A
